Gene lists read by software from the paper's tables and supplementary files (Rummagene). Names were converted to human gene symbols, whatever the organism studied; row order is not kept.

Genes (9): ALKBH5 FTO GAPDH METTL14 METTL3 WTAP YTHDC2 YTHDF1 YTHDF2
Column: Table_1.DOCX-0-Name
Caption: according to the manufacturer’s instructions. The primer sequences for m6A-related enzymes are shown in **Supplementary Table 1**  Click here for additional data file

Paper: PMC9388936
